Paper: PMC2917647
Gene lists read by software from the paper's tables and supplementary files (Rummagene). Names were converted to human gene symbols, whatever the organism studied; row order is not kept.

Column: v1.xml-Table_1-Gene
Genes (28): CMPK2 CXCL10 HELZ2 IFI27 IFI44 IFI44L IFI6 IFIT1 IFIT2 IFIT3 IFITM1 IFITM3 IL1RN IRF7 ISG15 ISG20 LAMP3 LY6E MT2A MX1 OASL PARP12 RSAD2 SLC24A1 SP110 TNFSF10 TRIM22 USP18

Column: v1.xml-Table_2-Gene_symbol
Genes (21): CCNA1 CCNA2 CCNB1 CCNB2 CCNB3 CCND1 CCND2 CCND3 CCNE1 CCNE2 CCNH CDK2 CDK4 CDK6 CDK7 CDKN2D E2F1 E2F2 RB1 TCEAL1 TP53
